Paper: PMC12536839
Gene lists read by software from the paper's tables and supplementary files (Rummagene). Names were converted to human gene symbols, whatever the organism studied; row order is not kept.

Column: SVDLD-42-16831.nxml-Table_4-Entirecohort
Genes (10): CCL1 CCL13 CCL17 CCL21 IFNL2 IL15 IL17F IL9 KITLG LIF

Column: SVDLD-42-16831.nxml-Table_4-Unnamed_4
Genes (8): CCL1 CCL17 CCL21 IFNL2 IL15 IL17F IL9 LIF
